Paper: PMC11735956
Gene lists read by software from the paper's tables and supplementary files (Rummagene). Names were converted to human gene symbols, whatever the organism studied; row order is not kept.

Column: HEM3-9-e70068-s001.xlsx-Table_S4-Unnamed_1
Genes (12): PTPRC, CD19, CD63, CD5, CD4, ITGA2B, NCAM1, CD81, CD9, CD14, HSPA1A, CD8A

Column: HEM3-9-e70068-s001.xlsx-Table_S10-Unnamed_4
Genes (825): LDHA, JAK3, SPOP, PIK3IP1, GCA, HNRNPA3, UQCRH, SAT1, TCOF1, B3GAT3, RALBP1, SCG5, DCTN4, IDH2, CMC1, MPHOSPH10, MS4A6A, SLC2A3, CPVL, TUBA4A, MCCC1, INSR, HNRNPA2B1, TMBIM6, SLC28A3, HNRNPUL2, MS4A1, WDFY2, SIRPA, HADHB, EPHX1, C3orf62, PNP, SDC3, RNASE6, MFHAS1, ATP10A, TRIM26, GRINA, ACO2, EMC7, BCL11B, TRAF2, TMIGD3, INTS7, ZFP36L2, MICAL2, GALM, SPARC, TIGAR, CD52, ALAD, EPN1, SAAL1, PRPF40A, ANXA2, UPF2, KCNMA1, BUD23, CPSF4, DVL2, CD27, ARNT, MMP9, ST13, ACVR1B, WDR33, MRPS15, ZSWIM4, PHYH, MTG1, HS3ST2, WDFY4, MARCKSL1, SAMD3, RMDN2, DENND5A, MLXIP, PROCR, RNF168, AMFR, TPI1, SGK1, IGF1R, SLC1A3, EBAG9, ZNF296, ERO1A, EDEM1, ST3GAL2, MMP2, VMA21, NET1, DRAM1, DDAH2, XRCC1, PRR5L, CEBPA, RALGDS, VAMP2, ARL3, ZNF652, DDX21, MAFB, VPS51, NAPA, DNAJC1, NREP, NUDT4, TREM2, IRF9, UBE2J1, ITPK1, THUMPD1, JCHAIN, SPTLC3, CYP4V2, PRRG4, TPT1, PCK2, SNU13, CLDN12, PRCC, PLD3, NMD3, LAMP1, SASH3, SLC25A14, TPP1, S100A11, GSTP1, ZNF746, HEXD, APP, SMG1, STK40, HLA-DMB, THOC2, TNIP1, LPAR6, FHOD1, ITGAM, SAV1, CSF1, CA2, VDR, RHNO1, FBP1, PPIA, CLN3, BLVRB, BHLHE40, CTTN, SRRM2, SBDS, VCP, RPN1, KLRC4-KLRK1, C17orf58, TIMP2, OSBPL1A, MSANTD3, CCDC174, MGAT4A, BASP1, ABI3, SNX24, PRMT1, NCKAP5L, MLPH, S100A10, ADK, NOAZFP, MRPS18B, ANXA1, IGFBP5, SNX11, AP3M2, LGR4, ALDH1A1, CDKN2A, SEPTIN7, SHARPIN, UBA7, C6orf62, PEDS1, ARHGDIA, CLYBL, SUCLG2, CUTC, CD48, SEPTIN10, NCSTN, SLC9A9, PRKAR1A, ZNF428, SKAP2, ATP5F1A, GPX4, ARAF, METTL9, ZBED3, CFD, CDKN2AIP, COX7C, FXYD6, SNX4, GLIPR2, FABP4, TEX30, KDM1B, FBXL19, COPS5, JKAMP, HEBP1, EBNA1BP2, KIF2A, TENT5A, SENP2, TP53, MREG, NIPA2, MYD88, PDXDC1, MARCHF1, SEMA7A, FURIN, MRPS16, STMN1, KLHL42, ALAS1, DCAF16, F2R, HSF4, SUMO2, TMEM181, PIK3R1, ZNF43, TECPR1, TBC1D9, CXCL16, SENP6, NDUFB10, NUP62, RIOK3, CCND3, CSTA, LDHB, NUDC, PLEK, FAM110A, RBM26, PDE1B, RPS18, TRAPPC12, ZNF438, MYCBP2, NDUFAF1, NBPF1, SLC6A6, POFUT4, ARCN1, RB1CC1, MED14, UBE2C, LGALS3, TOP1MT, MTURN, GRK3, LMTK1, CSTF1, JMJD8, OCSTAMP, BCKDHA, TBC1D12, RMI1, C2CD2L, S100PBP, ARHGAP45, ARL8B, VCL, GPR155, NAXE, TMED10, SOX12, PKD2L1, TBXAS1, IARS1, EI24, TRAPPC6A, LGALS1, AEN, MT1H, TPM4, DTX3L, SVIP, VAMP4, TVP23B, CD44, GGA1, PDLIM7, SYK, DUSP8, TXN2, MAML3, G6PD, DCPH1, SHKBP1, NUDT3, NIBAN1, UBR3, RRM1, ZFYVE26, FANCD2, EIF4E, ACE, SIRT7, ARHGAP35, CEP68, RPL10A, RASAL2, UFC1, NME4, TRPS1, SYPL1, ZNF385A, HMOX2, ERN1, DOCK8, HNRNPA1, SRGAP2, INTS4, SCAPER, SMARCD3, CYBB, SPN, MFN2, KCNN4, ELF1, PSMC3, LETM1, ADAM17, ZBTB44, MTHFD1, CRYBG1, USP34, GPR183, G3BP1, UCP2, XPO7, TSEN15, LBH, MINDY2, HSP90AB1, COMT, ATP13A3, PFDN5, MYB, IFNGR1, CEBPB, SLC16A1, RAP2B, DRC9, UGGT1, LRRC37B, TZMP1, HP1BP3, CRHBP, PLXNC1, IVNS1ABP, ATP1A1, ZZZ3, HLA-E, RBM19, CMKLR1, FCN1, PSME2, PLAUR, IFITM3, C5AR1, ASPHD2, GVQW3, S100A8, YWHAB, AKR1C2, GPRASP1, CCL24, QRICH1, SQSTM1, SCYL1, CAV1, LCP1, PRCP, SMARCA1, LY86, MYL12A, ENO1, CCT8, PMPCB, USP25, NUCKS1, PRKACB, AMDHD2, UAP1L1, ALCAM, NPM1, DENND2B, IGF2BP1, CYCS, TAGAP, MDM4, MALT1, SHOX2, PTGES, RAC2, DHRS3, ECPAS, CARD16, ARSA, APPL2, TMEM205, MTPN, CWC22, OTOA, NFKBIB, CERK, AMPD3, SNX14, RTN1, SKIL, SQLE, EIF5, MXD4, LGMN, GSDMD, IGSF6, CCL3L3, ATP5MC2, GPC4, CD58, SEC22B, RAB11A, ENTPD6, TCF25, TLR4, NRP1, GNPTAB, NDP, PILRA, KRR1, UBN1, NUPR1, PLEKHA2, ABCC5, PTS, RAB28, SLC37A2, LIMS4, PINK1, POLR1F, RNASET2, DDI2, ARHGEF10L, ELMOD3, CORO1A, EMP1, TTC7B, GBE1, FPR2, ILF3, SSR2, RPTOR, PITHD1, PADI2, MCAT, AGPAT4, CAPN3, WWP1, NFATC3, MARCHF2, STX6, PDIK1L, RETREG3, PSMA2, MRC1, PFKL, NUS1, PLIN2, ASRGL1, CDK5RAP2, OXR1, DDX10, BTBD7, RBP1, SLC35H1, KHDRBS1, C3AR1, MEF2A, JMJD7, PRKCB, TXLNA, TMEM236, FUCA1, FCGRT, RAB5IF, MXI1, HOMER3, ARMCX1, MAPK1, CDK5RAP3, PGM3, SLC7A11, SOCS2, HMGN3, RUNDC1, RPL17, FANCL, SMIM3, RBM45, LAP3, PIEZO1, CEBPZOS, TACSTD2, MZT2B, ATXN2, MITF, PNMA1, CD300C, CD99, ERP29, SYF2, EIF3L, UTP3, VKORC1, CD300LB, OST4, MAPK10, INPP4A, ATP2C1, GAS7, FCGR2B, GDE1, COG8, IL13RA1, AREL1, UTP25, GPR68, TMEM165, NDEL1, PYCR2, ARL6IP1, TRIAP1, MTRF1L, BMF, FBXO21, SMAD4, NR6A1, LILRB1, CDCA2, CAPN7, CREBRF, BLNK, CSF3R, OGFR, TSPAN14, ZNF395, SDSL, APOC1, ACSL5, PPP1R18, CCL13, NFKB2, ULK3, MYO5A, HINFP, EIF4B, SCAF8, RPS29, ZFP36L1, URM1, ADCK2, BAX, EIF2B4, GLIS3, SNX3, NDUFAF3, ZNG1C, STAMBPL1, TPM3, L3MBTL4, MED15, PSME1, TTC19, FBXO16, EOGT, THAP11, MPHOSPH8, BCL2A1, UBE2W, VIPAS39, FBXW7, ZNF669, ZNF607, TBC1D13, MEPCE, RCAN1, OLIG1, KLHL24, UQCRB, RBP7, STEAP3, PTCD1, PTMA, SEM1, FNIP1, GNB1, DHRS1, TMEM41B, FCHSD2, CSDE1, CADM1, TMEM220, ADA2, PABPC4, PIGQ, RAB5C, ZMAT3, RPL10, HSD17B14, LYAR, PARPBP, TAOK3, GTPBP3, RDH10, FKBP1A, MAP3K1, HDAC4, TAP1, ATP6AP1, DGKE, GCLM, DYNLL2, PUM3, POLD1, TLR10, OPRL1, SLC18B1, LAMTOR4, NBDY, RGS10, ZNF585B, NOD2, DCAF12, MARCKS, NSMAF, GORAB, PTRHD1, AZIN1, FTH1, PYGB, SF3B4, DCAF15, DERL2, NEDD8, IL7R, LILRB4, SLU7, RRP12, BRICD5, CTSD, ITGA4, OSGIN1, TMEM229B, AFG2A, TXN, MED19, PCMTD2, SAP18, SLC27A1, GPNMB, EYA3, KBTBD4, KCNQ1, OSTF1, XPNPEP1, MTHFD2, MAP3K21, PDPK1, UQCC1, ATP8B2, OAS2, NEMF, PFKFB2, HTR2B, TRIM44, IL2RB, RNF138, SNX6, MYDGF, TTF2, RPL23, F8A1, TTC39B, ACAT2, EEF1AKMT3, ZNF672, EMC3, ADRM1, GPR180, PTGR3, SERPINB9, MIEF1, FRA10AC1, STAB1, SETD6, PPCS, CELF2, FUT4, APOE, UQCRC1, ACYP1, HSD17B10, CLEC2D, MAGOH, GSN, CDKN2D, NUCB1, ZRSR2, COXFA4L3, MOGS, BZW2, SLC2A8, FDX1, FLI1, GOLGA1, SELENOO, NUDT1, SNAI3, TMEM242, HCK, AKR1C1, PPP1R15A, DYNC1H1, PRDX6, SNN, RPL22L1, NCF4, CES1, MUS81, SELENON, PTPRE, ASNS, COL6A1, BOLA2, MX1, RNF31, TFDP2, EDC3, NAPG, SDHB, TNIP3, RNF144B, ATG13, LIPA, ITFG1, RTF2, YWHAG, ANKS1A, IDE, LOC128125822, CCDC85B, BFAR, LMAN1, TXNDC17, SHFL, B4GAT1, SPAG8, ICAM4, SCAMP5, SMS, PJVK, SLC2A6, ZNF264, SPRYD7, WBP2, WDR11, BHLHE41, CLEC4D, CRTAP, PTTG1, TIMM17A, ARID1A, SPRY2, VPS18, LIMS3, SEC13, PSAP, MDH1, GFPT1, ACTR3, STAU2, PFKP, ARHGAP9, PMVK, TMEM131, SETDB1, TSPAN10, SMIM7, AAR2, PGGHG, TRMT2A, CIRSR, C18orf21, PSMD13, SORT1, HSPA5, CUL4A, WDR1, E2F5, MOB2, GDPD5, CAPN12, COMMD7, NEK6, ANO6

Column: HEM3-9-e70068-s001.xlsx-Table_S10-Unnamed_6
Genes (824): ZNF672, PSMA2, VPS51, BHLHE40, MARCHF1, MYD88, CCL24, TOP1MT, VCL, LPAR6, EYA3, HINFP, TSPAN10, EDEM1, MED19, DDX10, PSME2, ACE, ADCK2, CCND3, GNPTAB, DHRS3, MOB2, NDUFAF1, KLHL24, MUS81, SEPTIN7, STX6, POFUT4, GSTP1, PSAP, CD300LB, ZNF395, RNF168, MREG, COG8, SLC25A14, DYNC1H1, SPRYD7, PTS, SAMD3, AMFR, VMA21, ZNF746, KDM1B, MS4A6A, EIF3L, MYB, MTG1, SYF2, VCP, TMEM131, FCN1, SVIP, DDI2, NEDD8, MS4A1, CDK5RAP3, HSF4, KCNQ1, PUM3, SKIL, LETM1, MFN2, NEMF, MXI1, GORAB, MARCKS, SYPL1, NDP, CRTAP, CMC1, ACYP1, EIF4E, SENP6, ARAF, SPOP, MRPS16, OSGIN1, CYCS, MFHAS1, ADRM1, STK40, RRM1, SEC13, SELENOO, ATP5MC2, F8A1, SNX11, GRK3, ARL8B, XPNPEP1, SNU13, CEBPB, G3BP1, MRC1, PABPC4, NPM1, CIRSR, B3GAT3, TACSTD2, ZNF669, PTMA, NUDT1, FRA10AC1, STMN1, NR6A1, CORO1A, FBXW7, PLD3, PITHD1, COPS5, ITGA4, PROCR, THUMPD1, TMEM242, ST3GAL2, RPL23, SLU7, AAR2, F2R, RDH10, NBDY, ARL3, SOCS2, EPN1, ARL6IP1, ELMOD3, PDXDC1, LCP1, MALT1, ZMAT3, HS3ST2, SLC6A6, SPRY2, ADA2, E2F5, ZNF438, SLC1A3, SLC2A6, ZNF385A, NAPG, FPR2, IL2RB, TRIM44, RNASET2, CEBPZOS, NUS1, XRCC1, SLC28A3, CSF3R, ELF1, PPCS, SQLE, OGFR, CEBPA, HP1BP3, TXLNA, LAP3, RPS29, BRICD5, ZBTB44, CLEC2D, DNAJC1, GSDMD, TENT5A, TNIP1, EEF1AKMT3, NDUFAF3, ACTR3, ILF3, KIF2A, TMEM181, LOC128125822, PADI2, RUNDC1, UQCRC1, SIRT7, KCNMA1, S100A8, DCAF16, RALGDS, NREP, ARNT, SGK1, ERP29, HLA-E, ARHGAP45, SLC27A1, COXFA4L3, YWHAB, TMEM165, NCSTN, ACVR1B, TLR10, GPC4, OSTF1, SNAI3, KCNN4, ATXN2, SIRPA, FANCL, NMD3, MCAT, CDKN2D, BCKDHA, CYBB, MZT2B, MDM4, CLDN12, RIOK3, SYK, IDE, CD300C, UBA7, RBM19, ARHGAP9, CWC22, SLC18B1, UBE2W, PTRHD1, FKBP1A, TP53, MYDGF, EI24, CARD16, TMED10, PTCD1, ENTPD6, TXNDC17, ATP1A1, HOMER3, CUTC, IGFBP5, SAT1, YWHAG, SERPINB9, CELF2, B4GAT1, TBC1D13, TRAPPC12, PRR5L, BFAR, KLHL42, TBC1D12, PRDX6, SCAMP5, UBE2J1, STAU2, CLEC4D, ZBED3, C17orf58, RHNO1, DTX3L, WDR1, TRIM26, MAFB, ZZZ3, AZIN1, SDHB, EIF4B, CD58, PTGR3, CDK5RAP2, THOC2, CAPN12, IGSF6, PRRG4, SEMA7A, NUDC, IARS1, PCK2, PNP, UBR3, MICAL2, SHARPIN, TZMP1, GPR183, PPP1R15A, ZSWIM4, SBDS, C6orf62, TRIAP1, PHYH, TTC19, FCGRT, DRC9, APOE, LIPA, PRKCB, TTF2, PRCC, HSPA5, SNX24, DUSP8, ANKS1A, NFKB2, TTC39B, PGGHG, SHKBP1, CSF1, ARID1A, WDFY4, SMG1, IGF2BP1, ARHGEF10L, MEF2A, VIPAS39, LDHA, SELENON, SUMO2, MOGS, DDX21, PYGB, PIEZO1, APPL2, CD52, ARCN1, ZNF43, CTSD, MDH1, TRPS1, CUL4A, TMEM220, EIF2B4, RPL22L1, TFDP2, AGPAT4, PDPK1, ZFP36L1, DCPH1, GFPT1, GCA, KBTBD4, PDIK1L, TIMM17A, SPARC, GPR155, SEPTIN10, MLPH, GLIPR2, FBXO21, HTR2B, CCDC174, DGKE, XPO7, LY86, TMEM41B, C3AR1, PPP1R18, MLXIP, HNRNPA3, EMC7, RNF144B, GSN, VDR, RPL17, LAMTOR4, FBP1, RAB5IF, VAMP2, LMAN1, LIMS3, NUCKS1, VKORC1, APP, SCAF8, TAOK3, CRHBP, ERO1A, PLIN2, HNRNPUL2, ATP5F1A, URM1, MYCBP2, MAP3K1, RPTOR, SETD6, CSDE1, G6PD, LBH, NOAZFP, RALBP1, COMMD7, PINK1, PTTG1, ACSL5, SPTLC3, CEP68, PRKACB, ZNF607, NUPR1, LILRB1, PARPBP, ANO6, PLEKHA2, TLR4, BCL11B, FTH1, ABI3, SLC9A9, GLIS3, HNRNPA2B1, PFDN5, ATP10A, ADAM17, MARCHF2, TPM4, BOLA2, ALAS1, IFNGR1, TXN2, ALDH1A1, TCOF1, HADHB, SCAPER, SNX3, SRRM2, TPI1, PFKP, STAMBPL1, POLR1F, RNASE6, LDHB, CAPN7, ACO2, CCL3L3, TPM3, MAML3, SENP2, HLA-DMB, FLI1, TPP1, IFITM3, ZNF264, SSR2, FABP4, FHOD1, DENND2B, DRAM1, MTURN, SLC7A11, GPNMB, CDKN2AIP, AKR1C1, OXR1, HEXD, HSP90AB1, HDAC4, OCSTAMP, UAP1L1, THAP11, TMEM236, RTF2, GNB1, SLC2A8, PIK3R1, MTHFD2, PGM3, TTC7B, PLAUR, SAP18, UTP25, NAPA, AFG2A, TNIP3, JMJD8, C3orf62, EBAG9, DENND5A, INSR, TMIGD3, PDLIM7, NAXE, TMBIM6, RNF138, SDSL, RB1CC1, USP25, CDCA2, ANXA1, LGR4, UCP2, SLC16A1, NDEL1, NUCB1, MAGOH, EBNA1BP2, FAM110A, MMP2, ZRSR2, COMT, TRMT2A, MCCC1, FBXO16, OST4, NRP1, TAP1, ASPHD2, RAB28, CXCL16, DERL2, AMDHD2, QRICH1, PSME1, FBXL19, ASRGL1, CPSF4, MSANTD3, JCHAIN, EIF5, ECPAS, DDAH2, BLVRB, NUDT4, CA2, JMJD7, NUDT3, DCTN4, MT1H, SASH3, RMDN2, CD27, RASAL2, COX7C, ZFP36L2, NCF4, CDKN2A, GALM, SNX4, USP34, PRKAR1A, PJVK, GDPD5, BMF, MEPCE, MMP9, FUCA1, IGF1R, TVP23B, TREM2, PLEK, OPRL1, SKAP2, AMPD3, PEDS1, MPHOSPH10, SNN, NBPF1, ATP2C1, EPHX1, BAX, GCLM, MAP3K21, ARHGAP35, ERN1, CCT8, PSMD13, ARSA, SMAD4, ASNS, RGS10, SETDB1, CERK, ATP8B2, GPRASP1, ATG13, ZNF652, ITGAM, PTGES, PRMT1, ZNF296, GDE1, RBP7, TAGAP, NOD2, TSEN15, SLC35H1, TBC1D9, BHLHE41, TMEM229B, DHRS1, ACAT2, SCYL1, PMPCB, ATP6AP1, VAMP4, C18orf21, AKR1C2, RTN1, DCAF15, ITFG1, AREL1, ARHGDIA, DVL2, SQSTM1, CD48, NFKBIB, CYP4V2, PMVK, HMGN3, ATP13A3, LGALS1, L3MBTL4, FNIP1, CMKLR1, TEX30, ABCC5, COL6A1, UQCRH, IDH2, WDFY2, ANXA2, UQCC1, CFD, CLN3, EMP1, LRRC37B, SUCLG2, SMARCA1, SPAG8, BASP1, GOLGA1, NSMAF, GBE1, MRPS18B, PLXNC1, RPL10A, IL7R, NCKAP5L, GTPBP3, PDE1B, MYL12A, GPR68, PNMA1, INTS4, UPF2, ITPK1, SNX14, SLC37A2, PCMTD2, CREBRF, CSTA, MIEF1, ARMCX1, KRR1, MGAT4A, INPP4A, JAK3, BLNK, PRCP, TSPAN14, NME4, CCL13, S100A10, POLD1, CSTF1, SCG5, BZW2, CLYBL, UFC1, MTHFD1, SEC22B, CCDC85B, KHDRBS1, TXN, HMOX2, TUBA4A, S100A11, CAV1, PFKL, OAS2, EOGT, MXD4, SF3B4, NUP62, MARCKSL1, FCGR2B, EDC3, TRAF2, ULK3, BCL2A1, IVNS1ABP, MX1, STEAP3, FDX1, FCHSD2, PIK3IP1, GPX4, PSMC3, RCAN1, SHOX2, PIGQ, APOC1, C5AR1, ADK, HEBP1, SMIM3, TPT1, NFATC3, RAC2, SNX6, RPL10, UGGT1, CAPN3, TIMP2, SEM1, PFKFB2, DYNLL2, NIPA2, ST13, JKAMP, BUD23, OLIG1, OSBPL1A, MITF, LILRB4, CRYBG1, MTPN, PTPRE, EMC3, SLC2A3, RRP12, RPN1, SOX12, SAV1, RAB5C, RMI1, TECPR1, LAMP1, GVQW3, ENO1, SMS, HCK, PRPF40A, TIGAR, RAB11A, PPIA, AP3M2, ZNG1C, INTS7, CADM1, SHFL, LYAR, UQCRB, HSD17B14, TBXAS1, C2CD2L, RBP1, HNRNPA1, MYO5A, LGMN, TCF25, RBM45, FANCD2, PYCR2, CES1, STAB1, PKD2L1, WDR11, SDC3, GPR180, MAPK10, TRAPPC6A, NIBAN1, MRPS15, GGA1, HSD17B10, FXYD6, CTTN, MAPK1, MINDY2, TMEM205, SPN, ZNF585B, IL13RA1, OTOA, RAP2B, RBM26, GAS7, SMIM7, NEK6, SORT1, UBN1, AEN, LIMS4, DOCK8, LGALS3, FURIN, MED14, ALCAM, SAAL1, CD99, SRGAP2, CD44, NDUFB10, MED15, NET1, MPHOSPH8, CPVL, WWP1, RPS18, PILRA, ALAD, S100PBP, METTL9, SMARCD3, MTRF1L, WBP2, RNF31, UTP3, ZFYVE26, DCAF12, ZNF428, GRINA, VPS18, LMTK1, WDR33, FUT4, IRF9, UBE2C, RETREG3, ICAM4, BTBD7
